Paper: PMC12166578 (part 1 of 3)
Gene lists read by software from the paper's tables and supplementary files (Rummagene). Names were converted to human gene symbols, whatever the organism studied; row order is not kept.

Column: 12964_2025_Article_2291.nxml-Table_2-Symbol
Genes (11): COL1A1, ST3GAL1, COL2A1, ACAN, CXCL8, IL18, IL6, GAPDH, MMP1, MMP13, ST6GAL1

Column: 12964_2025_2291_MOESM2_ESM.xlsx-timecourse_package_results-Gene_names; 12964_2025_2291_MOESM2_ESM.xlsx-RolDE_package_results-Gene_names; 12964_2025_2291_MOESM2_ESM.xlsx-RobustRankAggreg_-_final_result-Gene_Name
Genes (503): RPL17, RPLP2, EZR, TUBB3, RPL13, EIF5A, SF3B1, RPL18, APMAP, FBLN2, ARCN1, EPHX1, ATP5F1A, CLIC4, TPM1, SRSF1, COL6A2, HDLBP, COL12A1, ILF3, EMILIN1, FLNB, P4HB, EIF2S3, CCT2, NDRG1, LRP1, DHX9, NAP1L1, UGGT1, CRIP2, GPC6, FAP, H2BC13, HNRNPD, FN1, HNRNPL, RPL4, PDCD6IP, HINT1, CNN2, COMT, SH3BGRL3, CNN3, MAP1B, ACTB, GSTP1, RPL18A, RTN4, TOM1, CCT3, CD109, DECR1, KTN1, PRKDC, GSN, RTCB, TUFM, P3H1, VARS1, IDH1, SGCD, COL6A1, PCBP1, ANXA6, UTRN, ASAH1, CHI3L1, YARS1, TAGLN, CAP1, RPS11, GNB2, ARL6IP5, RPL22, PLIN3, FBN1, ESD, PFKP, RPL5, IMMT, GANAB, HNRNPA2B1, CAPN2, PARK7, ITGAV, AP2B1, TUBB, BASP1, FASN, ARHGDIA, MSN, CCT5, RPL9, CTSD, LTA4H, STAT1, CAVIN1, CCT4, NAGLU, GNAI2, UGDH, HNRNPU, LDHB, CSRP1, H1-2, PRDX6, HNRNPC, GLUD1, TUBA1B, KPNB1, MYO1B, TCP1, SCARB2, RHOA, PDLIM7, HNRNPA0, RPS6, LMAN1, THY1, HNRNPM, CSTB, ACTN1, CYB5R3, C1QBP, CORO1C, MYOF, SLC25A5, MDH2, NME2, AARS1, PSMC2, COPB2, DPYSL2, YWHAB, H1-5, ALDH1L2, NIBAN2, NNMT, SFPQ, PDIA4, PEBP1, LRRC59, MYO1D, NME1, PGRMC2, SEC31A, PCK2, PPP1CB, PRDX3, SFXN3, PEA15, NAGK, PTGR1, HMOX1, RNPEP, PFKL, AKR1A1, ACTR3, SEC24D, FLNA, ARF1, HSPG2, YWHAH, USO1, HSP90AA1, PA2G4, HNRNPA1, RPS16, PAFAH1B2, PSMC1, EEF1D, PYGB, PNP, TUBB4B, NANS, PHGDH, TNC, LMAN2, RPL12, IPO5, GPI, CD59, ERP44, CANX, PABPC1, PRDX2, ARHGAP1, PRDX5, ANXA1, ANXA2, S100A10, IDH2, RPLP0, PPP2R1A, YWHAQ, RPL19, P4HA1, UBA1, HYOU1, TMEM43, FSCN1, DYNC1H1, GLG1, ANXA5, CS, PSAP, RPS5, VAT1, PGK1, DCTN2, GNG12, ADH5, EHD2, MYL6, HNRNPA3, FKBP2, CDC42, NUCLEOLIN, YWHAE, CCT8, PICALM, TGM2, LMO7, SEC13, NACA, TUBB2B, GLS, CDH13, CKAP4, RPL30, PLEC, NQO1, PSMC3, PRDX1, ERH, CD99, COPG1, SERBP1, RARS1, BLVRB, RAD23B, TMED7, H4C1, COPB1, XRCC6, PSME1, ATL3, PSMC6, LDHA, CD81, PPIB, DDX17, SEC23A, RPL7, TXNDC5, HSPB6, RCN3, HMGB1, IQGAP1, RPS17, ARPC2, FHL2, SEPTIN11, VDAC1, RPS7, GBE1, MVP, TUBB6, PCMT1, HP1BP3, CLIC1, ETFA, LASP1, MARCKS, XPO1, PLS3, PGD, SERPINH1, TPM4, IPO7, DBNL, RPL26, SEC22B, EPRS1, HSPA5, CAMK2D, SURF4, LARS1, GDI1, YBX1, WDR1, SPTAN1, SND1, RPS12, COL1A1, ARSB, NPC2, RCN1, RPN2, ARF4, SPTBN1, CAPZA2, TPM3, ATP5F1B, CALR, VPS35, NUCB2, RRAS, S100A11, EEF1A1, LMNA, ATP6V1A, SSB, ITGB1, CAPG, MYH10, CMPK1, RAN, SYNCRIP, CAND1, PSMD13, OTUB1, PGAM1, CTTN, AK1, RPN1, CAPZA1, CCDC80, RPL8, VDAC2, ARPC4, TALDO1, HNRNPK, NPM1, STOM, UGP2, PAFAH1B1, MDH1, RPL3, FLNC, HSP90B1, RPS9, LMCD1, AKR1C1, CALD1, RPS21, ALDOA, GDI2, AHNAK, B2M, LPP, HSPA1B, GLB1, RPL7A, RPL23A, HSP90AB1, COPA, ARPC1B, GNAS, EEF1G, RAP1B, TKT, RPL11, HNRNPUL1, ENAH, LAMTOR5, HNRNPH1, PFN1, ENO1, RPS4X, ANPEP, CSPG4, ILF2, PPIA, KIF5B, PDLIM5, CBR1, CALU, RACK1, VCP, TLN1, COL1A2, HEXB, FHL1, YWHAG, GAA, RPL10A, SOD2, CAPZB, HSPA9, CAPNS1, VCL, EEF2, GAPDH, CD9, MAP4, ACLY, RAC1, CCT7, HSPA8, PPP1R12A, MAPK1, SOD1, COL6A3, FERMT2, CCT6A, CAST, PRKCSH, DPYSL3, GCN1, RPS8, PGM1, TPI1, HSPD1, MYO1C, RPS2, CAV1, SERPINE2, WARS1, TUBA1C, PDIA6, CFL1, AKR1B1, HTRA1, TPD52L2, RPS3, RPL28, MYH9, RPL24, PALLD, THBS1, RPS27A, RPS3A, ACTR2, EIF3I, CTSB, CLTC, DDOST, EIF4A1, SEPTIN7, H3-3A, GBA1, HK1, YWHAZ, FKBP10, TARS1, RPSA, RECQL, GFPT1, DDX3X, RRBP1, MRC2, XRCC5, ASPH, IARS1, RAB14, ATP2A2, EIF3F, PDIA3, P4HA2, CRYAB, VIM, MYL12A, HSPB1, DSTN, RNH1, TPT1, CD44, LGALS1, NARS1, ACTN4, PSAT1, PLOD2, HDGF, EFEMP1, DAB2, RPL32, AP2A1, HSPA4, GSTO1, PKM, CTSA, TAGLN2, NT5E, PTBP1, TMSB4X, RPS13, LAMP1, PHB2, SLC25A3, RPL27A, ZYX, BZW1, FAM114A1, RPLP1, TMED9, DDX39B, TGFBI, RPL10, HADHA, SQOR, RPL6

Column: 12964_2025_2291_MOESM3_ESM.xlsx-1h-Gene_names
Genes (516): YWHAH, BZW1, HTRA1, CFL1, CALU, DDX3X, HSPB1, PDCD6IP, ACTN1, GFPT1, UGGT1, DPYSL3, ZMPSTE24, CD99, HNRNPH1, RPN1, CORO1C, ACTR2, TUBB3, TAGLN, ITGAV, IDH2, CANX, RPL18, TYMP, ARF4, RPS12, LARS1, HINT1, FLNC, UGP2, S100A6, RPL5, ANPEP, UGDH, HNRNPUL1, RPL28, KTN1, CLIC4, DECR1, HP1BP3, RPL13, ARPC1B, NQO1, CALD1, B2M, CHI3L1, MYO1B, SH3BGRL3, RAD23B, DSTN, LMAN2, HNRNPL, RPN2, STING1, MYH10, HK1, RPS9, DDX17, FASN, ARPC4, UBA1, HNRNPK, CYB5R3, NARS1, ITGB5, VARS1, CAPZA1, MARCKS, FLNA, YBX1, SPTBN1, SCARB2, DPYSL2, EMILIN1, COPB2, LTBP2, COL6A2, STEAP4, RPS11, FAP, CMPK1, RPLP1, AP2B1, RPL12, EEF1D, SLC25A3, PRDX6, TKT, MRC2, UTRN, CAP1, RPL3, HMOX1, HSPA4, GNG12, CD44, BLVRB, RHOA, PLEC, XRCC5, RCN3, SOD2, MVP, RPL30, ILF3, ERH, APMAP, PHB1, CCDC80, EIF3F, PTBP1, PRDX5, HEXB, COPB1, SQOR, CAND1, PFN1, PFKP, CTTN, NUCB2, ENO1, FHL2, CLIC1, PDIA6, SEC24D, ATP5F1A, SFXN3, CAPZA2, PTMS, RPL11, ETFA, ATP2A2, MDH1, FSCN1, P4HA1, ARHGAP1, C1QBP, CNN3, CAPG, MYL9, COL12A1, NUTF2, MAP1B, PGAM1, PRDX1, TPM1, SERPINH1, EZR, GNAS, ATP5F1B, RPL18A, COL1A1, PGRMC2, CRIP2, AKR1A1, RAP1B, RNH1, AKR1C1, GANAB, AP2A1, RPL7, PAFAH1B2, HNRNPA3, COPA, RPL23A, ATP5MG, MDH2, TUBB2B, CAPNS1, ARHGDIA, CKAP4, CBR1, PLS3, PRDX3, OTUB1, GDI1, SEC13, PPP1R12A, CD59, PEA15, RPL7A, RPL17, DAB2, LASP1, PICALM, ACTN4, PRKCSH, HYOU1, HDLBP, NNMT, ALDH1L2, PSMD13, ERP44, NAGK, EFEMP1, UBE2L3, RRAS, YWHAE, P4HB, H3-3A, DBNL, U2AF2, PSMC6, EIF4A1, PSMA5, ZYX, AHNAK, CDH13, ASPH, ACTR3, NAGLU, MFGE8, HLA-A, ILF2, VPS35, EEF2, ARL8B, PDLIM7, PHB2, RPS13, TPI1, PDIA4, WARS1, FHL1, COL6A3, VAMP3, EIF3I, SYNCRIP, FN1, CD109, RPS3, RPS16, MSN, CCT8, NAP1L1, CSTB, PCBP2, ANXA1, FABP5, RECQL, VIM, PGD, PSME1, RRBP1, YWHAB, CCT7, TMEM43, IPO7, VDAC1, PCMT1, DYNC1H1, HSPA8, SERBP1, IDH1, RPL22, IMMT, CCT2, CRYAB, RPL19, LDHA, RPL21, WDR1, PSAT1, CTSA, TNC, CNN2, SEC22B, CSRP1, HSPA9, RPLP2, H4C1, ENAH, BASP1, CAVIN1, AKR1B1, CD81, HNRNPM, RPS8, RPL32, CTSB, PDIA3, ATL3, PSMA6, VCL, COPG1, RPL27A, YARS1, NPM1, RPS4X, NPC2, PYGB, YWHAZ, PDLIM5, CAV1, HDGF, PSMC2, CAPN2, YWHAG, PSME2, LAMTOR5, PCBP1, RPL24, PNP, CCT4, PRKDC, RPS21, TMED9, HNRNPU, CCT5, NANS, LDHB, SGCD, SFPQ, HSPG2, ESD, THY1, DHX9, KLC1, TAGLN2, GNB2, ACTB, CRIP1, GLS, RPS5, PA2G4, SSB, TMSB4X, ANXA5, MYL6, SRSF1, RPS17, FKBP10, XRCC6, FKBP2, PPP1CB, GLB1, GCN1, ENG, NIBAN2, LRRC59, LTA4H, RPS2, STOM, CALR, ITGB1, TUBB4B, PAFAH1B1, STAT1, ALDOA, TUBA1C, MYOF, CCT6A, HSP90B1, S100A11, PSMC3, RPL10A, TGFBI, RPL36, ARL6IP5, PSMC1, NACA, HNRNPD, HSPB6, H1-2, CTSD, PPIA, AARS1, HSP90AB1, TUBA1B, CAST, P4HA2, EHD2, PKM, H1-5, TUBB, IPO5, RPL4, HSPD1, GPC6, PTGR1, PABPC1, PHGDH, PARK7, TPT1, ANXA6, TUBB6, MAP4, RPL8, TOM1, LPP, PALLD, CSPG4, LAMP1, RTN4, PPP2R1A, EPRS1, HNRNPA2B1, SURF4, CD9, CCT3, CAMK2D, ACLY, PRDX2, RCN1, RPSA, GBE1, EIF2S2, SOD1, TMED7, SPTAN1, ARPC2, CAPZB, FBN1, EPHX1, HSPA5, SEC31A, TLN1, KIF5B, SF3B1, HNRNPA0, GBA1, CDC42, SLC25A5, GAPDH, FERMT2, ARF5, LGALS1, RACK1, GNAI2, TARS1, PPIB, FAM114A1, PLOD2, MYH9, PSAP, NME1, RPL10, NUCLEOLIN, IQGAP1, XPO1, TALDO1, PGM1, TCP1, S100A4, COMT, TPM4, GPI, GAA, H3C15, DCTN2, EEF1G, LMAN1, S100A10, HADHA, ADH5, RAB14, RPL9, CS, SND1, TGM2, TUFM, RPS3A, PGK1, RNPEP, USO1, KPNB1, RARS1, NDRG1, SERPINE2, TPD52L2, VAT1, MAPK1, RPS7, TXNDC5, GSTO1, RAN, IARS1, PLIN3, COL1A2, VCP, PFKL, YWHAQ, MYO1C, ATP6V1A, AK1, GSTP1, COL6A1, PEBP1, P3H1, LMO7, LMNA, VDAC2, GLG1, MYO1D, FBLN2, PCK2, ARSB, LMCD1, RPL26, RPS6, RPL38, ARCN1, FLNB, LRP1, RTCB, CLTC, TPM3, ASAH1, DYNC1I2, NT5E, RPL6, HSP90AA1, DDOST, GDI2, SEC23A

Column: 12964_2025_2291_MOESM3_ESM.xlsx-4h-Gene_names
Genes (893): ILF3, SCP2, MYLK, EIF3A, TMEM43, LAMP1, HK1, COL6A2, PICALM, COL1A2, COPB2, UTRN, PSMD1, HSPD1, PTGIS, ETFA, CKAP4, RPL8, ATP5F1A, RPL34, NSF, ATP5F1C, DLST, PPIA, CARS1, RPS8, EPB41L2, HTRA1, TUBB2B, NAGK, LAP3, TLN1, MANF, RPS19, IPO5, HNRNPU, PLEC, CCT3, DNAJA2, SFXN1, SPCS2, LMCD1, NONO, UBAP2L, CBR1, PRCP, TUBB6, RPL22, CCT7, BAX, ATP2A2, SEC24D, SHMT2, WDR1, COL3A1, SORBS3, PYGB, GLRX, DPYSL3, KCTD12, PTBP1, PSMD13, FAF2, EEF2, KHDRBS1, TRAM1, GNA11, ERP29, DBNL, GLB1, AKR1C1, NAGLU, HLA-A, GPC6, EIF4B, RUVBL2, ZYX, PAPSS2, FN1, SRP68, LGALS1, CYB5R3, SND1, GLG1, WARS1, FARSB, PGAM1, HNRNPH2, AP2A1, HEXA, HSP90AA1, P3H1, PDLIM2, FSTL1, TPM1, ANXA5, RAP1B, ACADVL, CLIC4, RECK, OTUB1, CALR, FAM120A, FKBP1A, PDLIM5, CD59, ITGAV, ITGA5, ACTB, EMILIN1, CUL4B, ARL1, XRCC6, HSD17B10, SAR1A, TUBA1B, CRYAB, THY1, ELOC, NAPA, SERPINH1, NME1, FKBP10, RPL23A, POFUT1, IGFBP5, ALDOA, TBL2, RRBP1, GAA, CNOT12, VAT1, LAMP2, AP2M1, PLOD1, SNX6, PFKL, PSMC1, PGLS, PFN1, ACAN, BGN, TXNDC17, PCMT1, DPP7, RPL31, ARF4, APEX1, TMED7, CEMIP, RDX, GNS, P4HB, NUCB2, SEC13, G3BP1, RPS24, KLC1, PCOLCE, SSB, PRPF8, PSMD9, COMT, PTGR1, NAGA, EEF1G, CMPK1, LRP1, COPE, UAP1, BCAP29, RPL5, PLOD3, RAB21, COPG1, POGLUT3, GSTP1, S100A11, KHSRP, PCYOX1, VCAM1, EIF4A1, CLTB, PEBP1, COX5A, CORO1C, DBN1, AP1M1, KIF5B, RPLP2, CPQ, PSMD12, AHNAK, VARS1, LTA4H, DDX3X, CTTN, COL12A1, KPNB1, PFKP, PLCD1, SERPINE2, ALYREF, DHX9, SRI, G6PD, SBDS, CYB5B, YBX1, YWHAG, EIF3E, RPN1, RPS3, GMDS, EIF6, RTN4, MDH2, PPA1, PLPP3, MTHFD1, DYNC1LI2, PGRMC2, CD109, ATP5PB, RPS16, TMPO, HNRNPA3, ATP5ME, GSTK1, TBL1XR1, TMEM14C, TOR1AIP1, MYH9, HDGF, PHGDH, EIF2S1, ESYT1, EIF3L, H1-0, RPLP1, PKM, GPX8, AKR1B1, YARS1, IARS1, RPL17, LAMB2, COL6A3, EHD1, ATP2B4, PDAP1, RPL27A, OLA1, CDC37, CAND1, MDH1, TES, HSPG2, PPP1R7, ABCE1, EIF3F, RPL26, BZW1, CAPZA2, AKR1A1, TPI1, RPSA, STT3B, HSPA4, CSTB, TAGLN, RTCB, CD63, DYNC1H1, PRNP, BSG, SLC25A5, RHOA, SERPINB6, RTN3, ARPC5, PDCD6IP, STIP1, EPRS1, PAICS, DBI, SGCD, MSN, UGGT1, SNX2, DAZAP1, TXNRD1, PRPS1, TMSB4X, RANBP1, HNRNPR, OXSR1, SDF4, RAB10, RBBP4, RPS9, CDH13, ANXA7, RPL32, SLC25A11, EHD2, IDH1, RPL6, SNX3, TUBB4B, CTSB, EEF1D, AKAP12, ATP1A1, RUVBL1, TWF1, DSTN, ASPH, TUBB8, PLBD2, COTL1, COX6B1, SLC3A2, MAT2A, PSMC4, SSR4, SERBP1, CRK, NIBAN2, CRIP2, ESD, CPNE1, NIBAN1, PALLD, ALDH2, GAPDH, EIF4G2, PDCD5, CNDP2, ARF6, PSMC5, STOML2, RPS2, GET3, SOD2, ALDH7A1, HEBP2, FLNA, DDX1, GPI, ASAH1, KANK2, MAP1A, RPL24, PHB2, SPTAN1, TXNDC5, CAST, RPS23, ARPC4, RPL27, SLC25A1, CTSL, COPS4, YBX3, CORO1B, PGM3, HNRNPH3, LPP, CCT5, EWSR1, COPA, COPB1, VPS35, BLVRB, NANS, TUBB, SF3B1, TFRC, NUCLEOLIN, HEXB, ARF5, PSME2, COL5A2, HSPA9, AK1, HSPA8, FKBP2, HNRNPA0, SDHA, AIMP1, PYCR1, CNN2, HNRNPL, HUWE1, CLTC, SQOR, AHCY, ARHGDIA, CRTAP, H1-5, PDCD6, XPOT, GCLM, EFHD2, RAB1A, EIF5, MRC2, CCT6A, HNRNPD, MYO1C, DDX6, SUB1, DDOST, ITGB1, COL5A1, PSAT1, PSAP, IGFBP7, GOT1, TRIM28, TUFM, SRSF7, LASP1, CAVIN3, HSPH1, PPP2CA, RPS18, ACO2, LAMTOR5, MYO1B, FAP, ACTR2, VIM, HYOU1, GNAS, LDHA, STAT1, CD44, EMD, PDIA3, CAPN2, AARS1, NAMPT, PTGES3, DAB2, SLC25A3, ADH5, ARHGAP1, ACAA2, IDH2, PRKDC, RPS12, UBA1, RAB14, ASNS, LRRC59, IMPDH2, SEC11A, SEC23A, PEA15, SSR1, SEC22B, B2M, ACTN4, CDC42, DDB1, ARPC2, PRDX1, SFPQ, GSTM3, SEC31A, TSN, ZMPSTE24, HSPA5, ATP6V1B2, RAI14, AIMP2, RPS20, CD81, FSCN1, EIF3I, ILK, SRPRB, RPS5, NHERF1, FAM114A1, GBE1, PRDX3, ERO1A, PCBP1, RPL28, CAPNS1, FBN1, PNP, ETF1, HMGB2, CCDC80, CAV1, RPL13A, NDRG1, PDIA4, HSD17B4, PREP, RACK1, SDHB, RPL13, MYL6, BCAP31, PHB1, RPL11, FHL1, ITGA11, SYNCRIP, FKBP3, LMAN1, PPP1R12A, SEC61B, BST1, ACLY, SLC1A5, CFL1, LMO7, TMED10, LGALS3, HADHA, TPT1, SNX1, CAPN1, RPL7, TALDO1, UQCRC1, GNB2, RRAS, HNRNPM, RPL12, NMT1, FLNB, RPS7, GDI1, MYO1D, XPO1, RPL4, ARPC3, RAN, CLIC1, S100A10, TFG, PSMD2, RRAS2, CSPG4, AKR1C3, RPL10, C11orf68, YWHAH, NNMT, EIF3H, HNRNPH1, DUT, RNH1, LRRC47, TPM3, UBE2V1, IMMT, CAP1, SPCS3, PGK1, ALDH9A1, HMOX1, H1-2, LDHB, SOD1, KARS1, PDHB, H4C1, GNG12, UGDH, PLOD2, RAB8A, GSTO1, RECQL, PSMC2, CAPZA1, TUBA1C, SNRNP200, XRCC5, IGF2R, ELAVL1, TPP1, GALNT2, PCK2, RPS27, OAT, CALD1, PPP1CB, HNRNPDL, P4HA1, EIF4A3, TNC, HP1BP3, MVP, PDXK, BANF1, MTPN, CDV3, RPS13, EIF3B, SCARB2, NCKAP1, VCP, HADHB, RPL10A, TM9SF3, ANXA4, CD9, GCN1, RPL21, SKP1, HNRNPUL1, HSP90B1, PLIN3, YWHAQ, MIF, TGFBI, IPO7, IQGAP1, HSPE1, ANPEP, APMAP, CAPZB, RPS21, MAPK1, NPM1, EFEMP1, RPL37A, SNX9, AHNAK2, DYNC1I2, ARCN1, YWHAE, MATR3, GANAB, MYOF, CAPG, SPARC, ADSS2, RPL18A, TAGLN2, MGST1, HNRNPA2B1, CCT2, SPTBN1, CAMK2D, ADIRF, LOX, P4HA2, ERP44, FLNC, RPS3A, VDAC1, EPHX1, YWHAZ, PDIA5, PDIA6, CS, CD99, PSME1, SH3BGRL3, PGD, DCTN2, RPL9, COL15A1, PPP2R1A, EIF4G1, MARCKS, EIF4H, PALM2AKAP2, DYNLL1, TOM1, YWHAB, ARSA, TCP1, RAB5C, RAB7A, BASP1, ARL6IP5, HSPB6, GRHPR, MAPRE1, ERH, LMNA, DLD, COL1A1, PARK7, TGM2, PRKCSH, PPIB, APEH, MLEC, HIBADH, RPL30, SULF1, EZR, ETFB, CSRP1, FH, ENO1, ATL3, PSMC6, CAVIN1, SLC7A5, ELOB, NT5E, ANXA1, H3-3A, GORASP2, EIF3M, NSFL1C, S100A13, CCT4, ACTR1A, PSMC3, RPL23, PSMD11, ACTR3, GFPT1, RNPEP, BAG2, FHL2, GPX1, ILF2, SRSF1, FASN, VCL, USO1, NPEPPS, ENG, RPL3, RPL29, LIMA1, DARS1, PLS3, CTSD, LMNB2, CNN3, DECR1, C1QBP, LRPPRC, IGFBP3, FERMT2, HNRNPUL2, GNAI2, TUBB3, NQO1, MXRA5, GOT2, ECH1, MEST, LARS1, RPS4X, DDX17, RPL15, PHPT1, GBA1, USP14, RPS29, PAFAH1B2, STRAP, PRDX2, GJA1, CANX, EEF1B2, PFDN5, TBCA, NACA, MYH10, CHI3L1, RPS14, TARS1, ATP5F1B, ARSB, CCT8, TXN, PAFAH1B1, RHOG, ABCC1, NUCB1, STOM, MAP4, PA2G4, ERGIC1, HSP90AB1, HSPB1, UGP2, UCHL3, RPL14, FBLN2, RPS6, CYC1, DCTN1, RPL7A, ACAT1, SURF4, ECHS1, HDLBP, VDAC2, CNP, ATP6V1G1, TPM4, FKBP9, LMNB1, ATIC, UQCRC2, CLTA, HMGN2, VAMP3, PRDX5, RPS11, DPYSL2, KTN1, USP5, MYDGF, PDLIM7, HNRNPK, PSMD3, STT3A, RCN1, PABPC1, RPL18, AP2A2, FARSA, MTCH2, ASS1, RARS1, DDAH2, LMAN2, CNPY2, ALDH3A2, TMED2, RAD23B, AP2B1, RPS17, S100A4, ALDOC, TPD52L2, RAB34, ACBD3, MT-CO2, PGM1, ANXA6, SFXN3, COL6A1, EIF2S2, PRKAR1A, CTSA, GRN, PRDX6, ALDH1L2, ATP6V1A, RPN2, GSTM1, ANXA11, TRIM25, NAP1L1, ARPC1B, MAP1B, ENAH, PSMD6, NPC2, HLA-B, SRP9, CKB, RCN3, NARS1, CALU, SLC25A6, TKT, ACTN1, NOMO1, RTRAF, VAPA, MYADM, HINT1, CACYBP, PCBP2, GDI2, TMED9, GLS, STING1, S100A16, FUBP1, ALDH18A1, RPL19

Column: 12964_2025_2291_MOESM3_ESM.xlsx-16h-Gene_names
Genes (835): COL12A1, ANXA4, GOT1, CYBRD1, IARS1, GSTP1, ACLY, PARK7, ATP5F1B, CSPG4, NAGK, PICALM, FAP, G6PD, LMNB1, FKBP4, XRCC6, GRN, IPO7, COL5A2, LMCD1, TOM1, PRPF8, ACTR2, PDCD6, ATP5MF, NPEPPS, SNX6, CLTB, IGFBP3, UQCRC2, USO1, MEST, RPL23A, SSR1, RPL9, C11orf68, RPS17, RPL15, HSPB6, ATP5PO, RPL17, RPL28, STT3A, CAPG, GNAI2, IDH2, FUBP1, C1QBP, NUCLEOLIN, HNRNPA0, PRDX1, ARL6IP5, YARS1, PNP, RAB10, CAPZA2, APMAP, CALR, PRDX5, PCK2, DYNC1H1, ALDH3A2, CBR1, ARHGAP1, FN1, LMNA, ERGIC1, RPS16, SRP9, DYNLL1, RAB14, RPL6, VCL, RPL10, GOT2, NDRG1, PSMC6, S100A16, CTSA, EIF3I, COPE, PDIA4, HNRNPUL1, PLS3, BCAP31, SGCD, CAST, RCN1, FKBP2, CD9, RPS9, UBE2V1, STAT3, SPCS2, PAICS, RPL4, HYOU1, RPL7A, SRM, PTGES3, SND1, CCDC47, IDH1, RPS8, S100A11, LMAN1, PRPS1, GPC6, TUFM, MAPK1, TNS1, DPYSL3, TMEM43, PRDX2, TSN, ZYX, HNRNPUL2, PSME1, GPX8, EEF1B2, ENPP1, MDH2, SOD2, YBX3, GSTO1, VDAC1, RPS3A, H1-5, TMED7, FBLN2, WDR1, TUBB, PHPT1, AKR1C3, HSP90B1, TFRC, PPIB, PABPC1, ARSA, DHX9, GYG1, CSRP1, AHCY, TAGLN2, RAB7A, NARS1, RPL8, FLNB, HEBP2, NPC2, ERP44, FHL2, PSMD3, RPLP2, ARSB, PLIN3, ARF4, PRDX4, LAMP1, ARPC2, UCHL3, GNG12, RUVBL2, AP3D1, HTRA1, DARS1, LMAN2, PGK1, LIMA1, LTA4H, PRDX6, PPP1CB, CUL4B, MAP2K2, GAPDH, CSRP2, EMD, SH3BGRL3, TOR1AIP1, ARPC1B, CAMK2D, EPB41L1, HNRNPU, HNRNPA2B1, SRSF1, MYO1B, HADHB, RAB1A, GLB1, MSN, CAPZA1, ASS1, RDX, PLEC, YWHAZ, NONO, ACTB, EEA1, PSMC3, FKBP10, PEBP1, RPS12, ANPEP, LGALS1, EIF4G1, PGLS, TBCA, PAFAH1B2, GYS1, SERPINB6, CAPNS1, CTSL, PRKAR2A, SEC22B, PAPSS2, DDAH2, MYLK, USP14, RHOA, DSTN, CNOT12, PLPP3, PSMD11, AKAP12, COPB2, NUTF2, MYO1C, YWHAB, SEC11A, GCLM, MTPN, GANAB, UGGT1, CARS1, PGD, MRC2, IGF2R, NPM1, TPT1, DAB2, ERH, PLBD2, CD59, WARS1, TMSB4X, ACTR3, RAN, RPL34, RAI14, LMNB2, AHNAK, CTTN, HSPA9, CMPK1, PSMC4, PFKL, UTRN, ACO2, RPL18, HDLBP, RAP1B, COPB1, B2M, ABHD14B, SERPINH1, CD109, CYCS, NQO1, AKR1C1, COL6A3, CAV1, PYGL, CSE1L, LGALS3, CAP1, YWHAG, ADH5, TXN, CALU, PSMC5, HSP90AB1, RAB1B, CRIP2, MACROH2A1, VIM, RPN2, HP1BP3, FUCA1, MELTF, CAVIN1, RUVBL1, PSMD9, PSAT1, AKR1B1, PGRMC2, EIF3A, SPAG9, TUBB4B, PRDX3, HSPG2, PEA15, TMED10, YBX1, GALNT2, MYL6, PTBP1, HINT1, CAND1, ASPH, ERLIN2, STS, AP2M1, RTRAF, PCBP1, GLS, P3H4, RPS25, CCDC6, CANX, CHMP4B, CCT6A, CTSZ, PDLIM2, VCP, PPP2CA, CRTAP, CPQ, ANXA5, FARSB, TLN1, TBL2, NCKAP1, GRHPR, ENO2, PSMD12, RAB21, PSMD2, ABCC1, ACAA2, IMPDH2, SCARB2, UAP1, GCN1, ADAMTSL4, CCT2, DDX3X, USP5, RPS11, ATP6V1G1, TNC, TPD52L2, RPS3, CPSF6, PDCD5, ENAH, ARF6, CAVIN3, ITGB5, HNRNPM, MFGE8, THY1, ATP6V1B2, TPM3, REEP5, PRKDC, PRNP, RPL19, H4C1, COMT, HEXA, PFDN5, SRSF3, ADAMTS1, H3-3A, RPL22, DBNL, RPSA, H1-0, P3H1, RPL11, ALCAM, CNN2, GLO1, ARPC4, RHOG, GPNMB, ANXA6, GMDS, ERO1A, ENO1, TAGLN, EEF1D, ALDH9A1, KPNB1, DDX1, RPS14, PDLIM4, CTSD, P3H2, CSTB, TPM1, MLEC, GPX1, GSTK1, ELOC, CHI3L1, SLC16A3, PDIA5, BANF1, ATP5ME, G3BP1, CHCHD3, GNB1, PKM, TXNDC5, CCT4, BSG, FBN1, LAMTOR1, ESYT1, RPL10A, RPL7, SOD1, XRCC5, SRI, NIBAN2, DAD1, CLTA, SURF4, RNH1, MATR3, PSAP, LDHA, EFEMP1, ATP2B4, RPL27A, SEC31A, SEC13, ATP2A2, ILF2, FKBP3, LAMTOR5, GNAS, EMILIN1, EHD1, ETFA, PALM2AKAP2, MYADM, PALLD, RPL27, SSB, RRAS, ESD, ITGB1, ATP5F1A, STOM, RPL32, MAP4, TMEM109, FUCA2, FERMT2, XPO1, FSCN1, CD99, MARCKS, SELENBP1, SFXN3, TARS1, ATP5F1C, TRAM1, RPL36, TXNRD1, EIF3B, RPS4X, GNA11, MTHFD1, RPL13, MVP, FASN, SLC3A2, PLD3, PDCD6IP, GNPDA1, EPRS1, HLA-A, CAPN1, PRKCSH, ALDOA, DCTN2, RPL5, ITGA11, CD81, STIP1, DDB1, APRT, ATP6V1E1, TPI1, KCTD12, EIF4A1, TMED9, MYH10, ILF3, MGST1, TCP1, SEC23A, TKT, OXSR1, GJA1, NOMO1, HUWE1, CCT8, STRAP, GNS, PSMD5, COX5A, LOX, EZR, LPP, PSMD13, RPS23, RARS1, ATP5PB, CKB, ELOB, H6PD, SAR1A, SNX2, CAPZB, CCT7, GBE1, ATL3, COL1A1, CS, RPL14, MYDGF, TALDO1, ECHS1, DDAH1, SNX9, ANXA1, NME1, KARS1, LDHB, OTUB1, SYNM, RPLP1, CNP, HSPA8, PPIA, SPTAN1, AARS1, BASP1, SEC61G, EIF3F, COL6A1, HEXB, FLNA, RCN2, EEF1G, S100A13, COPA, TGFBI, PCMT1, STAT1, MYO1D, CDH13, PFKP, MGST3, CFL1, SPTBN1, MAP1B, UBA1, GDI2, TUBA1B, U2AF2, FAM114A1, TPP1, NSF, RPL26, PRKAR1A, IMMT, CLIC1, HNRNPA3, PSMD1, EFEMP2, ACTN4, NAGLU, RPL30, TRIM28, CCT3, COL3A1, RPL12, RPS13, CD44, IKBIP, DBI, SDF4, TUBB6, ANXA11, EHD2, TUBB3, DECR1, MYOF, DPP7, DDX17, CRYAB, HNRNPD, RECK, HADHA, PDGFRB, CDV3, SLC25A11, SHMT2, PGAM1, PPP1R12A, SLC25A3, COPS4, VARS1, EIF3L, CKAP4, VPS35, COL5A1, VAT1, PDIA6, FHL1, LRP1, HPRT1, BAG2, SPCS3, RECQL, RPN1, TUBA1C, CYB5R3, TMED2, PPP3CA, GAA, TGM2, PTGR1, HSP90AA1, S100A10, PRCP, TES, PEF1, KHDRBS1, YWHAH, VDAC2, HSPA5, ATP1A1, CAPN2, GORASP2, HMOX1, LRRC59, HNRNPH3, CZIB, H1-2, RPS18, NAMPT, HNRNPK, PPA1, RPS7, ALDH1L2, PROCR, PDLIM7, HDGF, NAPA, IQGAP1, RPS2, EEF2, PLOD1, PSMC2, LARS1, MANF, PGM2, ARHGDIA, LAP3, SCP2, CYP1B1, YWHAE, UBE2L3, LMO7, RCN3, ATP6V1A, HSPD1, SLC25A5, GBA1, PYGB, SYNCRIP, RTN4, CCT5, ACTN1, ASAH1, GLRX, TUBB8, PCYOX1, UGDH, HK1, SRSF7, MAT2A, ECH1, SCFD1, UQCRC1, MT-CO2, AP2B1, HSPE1, RAB5C, PON2, GNB2, MIF, VAPA, COL1A2, EPHX1, PLOD2, ARCN1, P4HB, EIF3M, PAFAH1B1, SSR4, KANK2, NANS, DDOST, CNPY2, NNMT, ARPC5, ESYT2, IPO5, CDC42, RPS20, HSPA4, COL6A2, GPI, ANXA7, COPG1, FKBP9, AK1, HSPB1, PRSS23, BST1, EIF4H, RPL23, FLNC, TUBB2B, MAN2B1, HNRNPH1, CCDC80, NACA, XPOT, ACADVL, EPB41L2, RTCB, RPL3, RAB34, MYH9, AKR1A1, ARL1, ALDOC, TPM4, FH, YWHAQ, PHB2, CNN3, RNPEP, ARPC3, PHGDH, PA2G4, PTGIS, RPS19, CLIC4, RACK1, SEC24D, HNRNPL, EIF3E, ITGAV, PGM1, ISOC1, RAD23B, LTBP2, RPL18A, GLG1, SLC25A6, BLVRB, PDLIM5, EIF2S1, NAGA, KTN1, ERP29, SPARC, NUCB1, MXRA5, NT5E, SFPQ, KIF5B, ATIC, COTL1, ALDH2, SF3B1, RPL24, STX7, CEMIP, CALD1, SERPINE2, RPS6, NAP1L1, AP2A1, ACTR1A, P4HA1, SERBP1, MDH1, SQOR, MPRIP, RRBP1, NUCB2, RPS21, MCTS1, GFPT1, AKR7A2, UGP2, BZW1, HMGN2, DPYSL2, RPL31, CORO1C, LASP1, PDIA3, PPP2R1A, CLTC, P4HA2, PFN1, TAF15, PLCD1, CTSB, RAP2B, RPS5, GDI1, PSMC1

Column: 12964_2025_2291_MOESM6_ESM.xlsx-Secretome_analysis-Gene_names
Genes (160): THBS1, CLU, SDF4, CALU, SERPINH1, MYL6, EEF2, FSCN1, ERP44, HSPB1, YWHAQ, ISLR, COL5A2, VIM, ANXA5, RCN1, LUM, FBLN1, LMNA, LGALS1, C1R, PRDX2, MMP2, PRDX6, EFEMP1, PLEC, MRC2, PGAM1, HSPA5, COMP, ACAN, CTSL, YWHAG, UBA1, IGFBP3, TUBA1B, IGFBP4, FBN1, PFN1, TPM3, TPI1, IGFBP7, HSPB6, COL12A1, TXNDC5, IGFBP5, CFL1, PPIB, PGK1, CP, HSP90B1, COL1A1, NUCB2, YWHAH, BGN, LAMC1, CCDC80, ACTG1, TAGLN, ALDOA, LTBP2, SPARC, AEBP1, GSTP1, LDHB, HSPG2, VCAM1, SPTAN1, MXRA5, PKM, GRN, YWHAB, HNRNPA1, IGFBP6, PDIA4, PSAP, SERPINE1, EIF4B, SERPINE2, COL6A2, FKBP10, YWHAZ, ACTN4, DCN, COL1A2, MSN, ACTN1, PLS3, PTX3, LGALS3, ECM1, TGFBI, FSTL1, HSPA8, LOX, P4HA1, YWHAE, COL5A1, PARK7, MYDGF, PRKCSH, FMOD, PDIA3, CLEC3B, QSOX1, LAMB2, TMSB4X, VASN, STC2, FLNA, MIF, BASP1, TAGLN2, SEPTIN11, PCOLCE, SH3BGRL3, SMOC1, RRBP1, CTSB, AKAP12, RNH1, VCP, CALD1, C1S, IGFBP2, PLOD1, TPM4, PRDX1, GDI2, COL6A1, CTSD, COL6A3, CHI3L1, CSPG4, CD59, ARHGDIA, PEBP1, EFEMP2, COL3A1, RCN3, B2M, DPYSL2, VCL, LDHA, PPIA, SEC23A, NUCB1, P4HB, DBI, TIMP1, ENO1, TNC, SOD1, CALR, TIMP2, PDIA6, PLOD2, TUBB4B, FN1, ANXA1

Column: 12964_2025_2291_MOESM9_ESM.xlsx-efficiently_secreted-Gene_names
Genes (28): CCDC80, COL6A3, GRN, ANXA5, MXRA5, TGFBI, COL6A1, ANXA2, FN1, LOX, COL5A1, RCN1, P4HB, LTBP2, B2M, COL6A2, BASP1, TNC, EFEMP2, NUCB1, HSPG2, EFEMP1, IGFBP3, PLOD1, SERPINE2, RRBP1, FBN1, COL12A1

Column: 12964_2025_2291_MOESM9_ESM.xlsx-accumulated_intracellularly-Gene_names
Genes (59): TPM4, PKM, PDIA6, SOD1, PFN1, YWHAZ, MYDGF, CFL1, FLNA, ARHGDIA, TUBB4B, ACTN1, MIF, ENO1, YWHAB, LDHB, YWHAQ, MSN, PEBP1, PPIB, PRDX2, TXNDC5, PLS3, YWHAE, CSPG4, NUCB2, RNH1, TMSB4X, SERPINH1, UBA1, PRDX6, PPIA, VCL, LGALS3, LGALS1, SH3BGRL3, CTSD, GDI2, PGAM1, EEF2, ACTN4, PRDX1, TAGLN, LDHA, GSTP1, SEC23A, YWHAG, TAGLN2, DBI, ALDOA, HSPA8, TUBA1B, VIM, DPYSL2, FSCN1, PGK1, PARK7, PDIA4, TPI1
